Paper: PMC4003351
Gene lists read by software from the paper's tables and supplementary files (Rummagene). Names were converted to human gene symbols, whatever the organism studied; row order is not kept.

Column: main.nxml--Therapeutic_target
Caption: patient's cancer responding to treatment is strongly influenced by alterations in the cancer genome (**Table 1**)  FDA-approved targeted cancer drugs in clinical use that are dependent for activity on the presence of a genomic alteration in the patient's tumour. Approved small molecule inhibitors and antibodies targeting specific drug-sensitizing mutations in human cancers. Although these mutations dramatically affect the likelihood of a given patient responding to a particular therapy, it is pertinent to note that in many cases these mutations are only present in a subset of that specific tumour type. Identification of these subgroups using next-generation sequencing technologies will become increasingly important for the management of cancer patients in the clinicABL1KIT, PDGFRAEGFRERBB2BRAFALKMEK1EGFR/ERBB2
Genes (6): MAP2K1, ERBB2, ALK, EGFR, BRAF, ABL1
